Paper: PMC6995064
Gene lists read by software from the paper's tables and supplementary files (Rummagene). Names were converted to human gene symbols, whatever the organism studied; row order is not kept.

Column: 12885_2020_6579_MOESM2_ESM.xlsx-Mutations_Validation_Cohort-Gene
Caption: Additional file 2. Supplement Data. Mutations in Validation Cohort
Genes (64): GNAS, FGFR2, MET, CDK4, PTEN, NTRK3, WT1, AKT1, MAX, HNF1A, MDM2, FGFR3, SMO, UBR5, IDH1, LRP1B, APC, TSC2, PIK3CA, U2AF1, GNAQ, CTNNB1, GATA3, NF1, BRAF, PIK3C2B, CDH1, ERBB2, RB1, ATM, MCL1, PTCH1, SETD2, JAK3, PTPN11, NFE2L2, ABL1, PPARG, IKBKB, ITGB3, POT1, KIT, KEAP1, TSC1, ERBB4, STK11, FLT3, NOTCH1, KRAS, ADGRB3, PIK3CG, CDKN2A, SMAD4, KDR, ERG, NRAS, MLH1, FGFR1, IDH2, FBXW7, TP53, ADGRL3, RET, EGFR
